Gene lists read by software from the paper's tables and supplementary files (Rummagene). Names were converted to human gene symbols, whatever the organism studied; row order is not kept.

Genes (33): ABCB8 ARHGEF2 ASPHD1 BATF2 CEACAM6 CIB3 DMRTC2 DNASE1 ESRRG GJE1 KCTD13 KHDC4 LYPD4 MB MICALL2 NIPA2 NSMCE1 PALM2AKAP2 PANX2 PAXIP1 PCDHB1 PRR18 RIT1 ROBO1 ROR2 RRM1 RXFP4 SCNN1B SDR39U1 SEMA3D SUDS3 TBX20 ZBTB24
Column: 41380_2024_Article_2688.nxml-Table_4-Symbol

Genes (10): AKAP10 ALDH3A2 CCDC144A CD200R1 CD200R1L GTPBP8 LGALS9B RMP64 SLC47A1 SPECC1
Column: 41380_2024_2688_MOESM3_ESM.xlsx-Suppl_Table_2-Unnamed_5

Genes (44): ABCB8 AKAP10 ALDH3A2 ARHGEF2 ASPHD1 BATF2 CCDC144A CD200R1 CD200R1L CEACAM6 CIB3 DMRTC2 DNASE1 ESRRG GJE1 GTPBP8 KCTD13 KHDC4 LGALS9B MB MICALL2 NIPA2 NSMCE1 PANX2 PAXIP1 PCDHB1 PRR18 RIT1 RMP64 ROBO1 ROR2 RRM1 RXFP4 SCNN1B SDR39U1 SEMA3D SLC47A1 SLC47A2 SPECC1 SUDS3 TBX20 THSD7A ULK2 ZBTB24
Column: 41380_2024_2688_MOESM3_ESM.xlsx-Suppl_Table_3-Unnamed_1

Genes (46): ABCB8 AKAP10 ALDH3A2 ARHGEF2 ASPHD1 BATF2 CCDC144A CD200R1 CD200R1L CEACAM6 CIB3 DMRTC2 DNASE1 ESRRG GJE1 GTPBP8 KCTD13 KHDC4 LGALS9B LYPD4 MB MICALL2 NIPA2 NSMCE1 PALM2AKAP2 PANX2 PAXIP1 PCDHB1 PRR18 RIT1 RMP64 ROBO1 ROR2 RRM1 RXFP4 SCNN1B SDR39U1 SEMA3D SLC47A1 SLC47A2 SPECC1 SUDS3 TBX20 THSD7A ULK2 ZBTB24
Column: 41380_2024_2688_MOESM3_ESM.xlsx-Suppl_Table_3-Unnamed_2

Paper: PMC11746137
